Paper: PMC3637663
Source: Rummagene, which extracts columns of genes from supplementary tables. Genes are given as human symbols even where the study used another organism, and not in the table's order.

Column: v1.xml-Table_2-GeneBank
Genes (12): CCNF, CDK5R1, CDKN3, CHEK2, DIRAS3, GADD45A, HERC5, KPNA2, MAD2L1, MRE11, SERTAD1, TFDP1

Column: v1.xml-Table_3-Symbol
Genes (16): CCL22, CCL3, CCL5, CCR1, CXCL10, IL1A, IL1B, IL1R1, IL1RN, IL23A, IL6, TLR1, TLR3, TLR4, TLR5, TNF
